Paper: PMC6573790 (part 2 of 2)
Source: Rummagene, which extracts columns of genes from supplementary tables. Genes are given as human symbols even where the study used another organism, and not in the table's order.

Column: supp_069211.118_Supplemental_Table_S4.xlsx-Shared_Targets_MSI1_miR137-Common_Targets_MSI1_miR-137; supp_069211.118_Supplemental_Table_S4.xlsx-Shared_Targets_MSI1_miR137-Unnamed_5
Caption: Supplemental Material
Genes (140): IDE, ASPH, API5, CDH6, ABHD2, TMED5, TM4SF1, EIF2S3, SAR1B, FOXP1, SEC23A, AGPAT5, NTRK3, SLC39A14, SRC, FAM20B, DYNLT3, PTBP1, HNRNPU, TPCN1, DAG1, PTGFRN, MARCKS, PMEPA1, KDM2A, B4GALT5, PITPNA, NFIB, TNRC6B, SLC4A7, NRP1, LIMCH1, MIB1, TCF12, TRUB1, AP1G1, ATP2A2, SH3PXD2B, NCLN, ECT2, CALD1, TMEM33, AJUBA, GPD2, CRKL, MSRB3, FSTL1, NDST1, NUCKS1, CDK6, SLC35B4, PIGK, SESTD1, OSTM1, ITGB8, SYNCRIP, IL17RD, DIPK2A, MTDH, ANKRD52, POLR2C, TEAD1, TNC, TENM2, VCL, TTLL12, CCNG2, MAPK1IP1L, JAG1, ZNF664, LEPROT, STC2, GPX7, ETV5, BCAT1, FOXK1, CXCL12, DENND11, MBTPS2, SSR3, IGFBP5, ENAH, IRS2, DDX3X, CPSF6, RAC1, RNF150, CDC6, COL5A1, PDGFRA, EDIL3, EIF4G2, SOX11, NEFL, CPA4, LPGAT1, TWSG1, SLC7A2, ELOVL6, TTL, PPP1CB, PDCD6, COL11A1, STC1, ICMT, DHFR, DCBLD2, TRAM2, SLC12A2, RBBP9, SETD7, QKI, GLCE, SKA2, CTTNBP2NL, TMX4, SNX10, MECP2, SLC1A5, ADAM9, NRAS, ITGAV, BAIAP2L1, BBX, AGO1, VMA21, ZSWIM4, SSR1, ATP1B1, EGFR, SP1, LAPTM4B, AGPAT3, EFNB2, MXRA7, GOLGA3, SORT1, SGPL1, RAPH1, TMX1

Column: supp_069211.118_Supplemental_Table_S3.xlsx-miR-137_targets-GeneSymbol
Caption: Supplemental Material
Genes (1289): LIMK2, ATPAF1, MAD2L1, PHF20, FSTL1, ZMYND11, DCUN1D3, MCM8, SPCS3, BAZ1A, FBXO33, RETREG3, OSGEP, SETD7, MXRA7, CTTNBP2NL, EIF4B, CLASP2, DZIP1, PAPLN, VARS1, PCDH7, CD302, TNC, PPM1E, ASPH, CHGA, MID2, NRG2, ALG14, SLC6A15, MIER3, ARHGAP11A, UBE2H, ZNF516, FBXO41, ZFP62, TARDBP, TMEM33, GLIPR1, GRM5, ATP2B1, RRM2B, CDC37L1, PLPPR4, SLC25A51, YBX3, PGP, EIF2S3, ARHGAP5, ATXN1L, MFSD6, ARMC1, RSBN1, USP38, SKIL, RYK, DBN1, NFASC, RCAN2, ATP5PB, RECK, CDC6, TM4SF1, ERBIN, RICTOR, FGL2, THNSL1, FURIN, ENPP4, RRAGD, NAGPA, MAPK8, CADPS2, GK5, ZWINT, CCNY, ZC3H12C, SLC19A2, RHOBTB1, GEMIN4, NACC2, IMPACT, MTHFD2, BRWD3, IL1RAPL1, CNIH4, PIAS2, RPL9, HPGD, DNAJB5, CEND1, ACAP2, TPD52L1, SIRT6, LMBR1L, SCRT2, PHLDB2, SPATA13, EPS8, MCM4, FMO2, SH3PXD2B, ZNF704, ACACA, FNIP2, MXD1, CSNK1A1, SLC6A1, TCF3, ANKRD44, DOK6, DENND5B, ZFYVE16, RECQL, SMC4, ABHD2, PBX3, CSE1L, CHIC2, CDH11, ELAVL3, DICER1, RIMKLB, CPNE8, RANBP1, CHD7, SPTLC2, SATB2, COQ7, NEFH, RPS13, COBLL1, CDH20, BCOR, LRAT, TAFA5, CTSF, GIGYF1, SDR39U1, NFYC, CDK19, KDM7A, RAPGEF5, PTPN2, PRKAB1, MTA3, GRK6, B4GALT6, RWDD4, TMX1, MTF1, FRY, FXYD6, PCGF6, MEGF9, MARCHF8, PRDM16, KCNC1, LEMD3, PADI4, SULF1, B4GALT5, ARHGAP42, MANEA, PPIC, IDE, BAIAP2L1, MLXIP, TCF4, FAHD2A, RPL15, CENPW, JADE1, KCTD7, ATOX1, AGO1, PLS1, BNIP3L, LYPD6, HLF, ADCY2, RPL11, DCDC2, SDHD, AHCYL2, CSMD3, SRC, TRIM33, KCNA2, GTF2A1, AMOT, JMY, PTBP1, SLC30A4, PIP4K2C, DIAPH3, LEMD2, NLGN4X, SVIL, HEY2, EFEMP2, FAM20B, EFHC2, ATP11A, SLC44A1, DTX2, MINAR1, PIP4P2, SBK1, LMO4, CCNI, CPSF6, TDRD7, UBA3, MTDH, PPP1R9A, LCOR, INAFM1, P3H3, NEGR1, DUSP5, CTPS2, SLC7A2, SLC1A5, RIC1, FBXO32, LIFR, PLEKHA5, MIB1, DTL, BTAF1, EML1, SLMAP, TSPAN12, ZNF451, ARK2N, CRISPLD1, RETREG1, CADM2, FUT9, SGCG, ATG7, PPP4R2, PAK2, STK3, UBE2Z, CACNB2, BCL11B, GLO1, ZNF385A, KIF3B, EZH2, TCFL5, XRN1, CHM, SP6, ZBTB47, MARCHF3, KCNAB3, API5, MAF, PLBD1, PLA2G15, ATXN1, PHLPP2, LATS2, DSCAML1, CTDSP2, SLC6A8, PPP1R16B, NCK2, SPOCK2, NBEAL2, STC1, COL5A1, GPBP1L1, BMP7, CAMK4, GLIS2, CNN2, FGF11, GRIK3, PIK3R3, NTRK3, PSMD12, KCNMB2, SUPT7L, RNF152, NECTIN1, TCHP, TRIM3, ABHD6, VAX1, PPP5C, CPM, SFT2D3, BACH1, GULP1, EFR3A, LGI3, DYRK1A, HS3ST3B1, MAP3K20, CNEP1R1, TOX3, SLC47A1, UGP2, PXN, RBM41, SHC3, DCLK1, ITPRID2, TAF5L, DCLK2, BEND6, ADAM9, NEK2, SAR1B, STK38L, CHST1, ZNF148, TTL, SP1, ZNF24, PPP6C, ITGB3BP, TMF1, SFXN1, TSPAN33, USP28, MT-CO2, ZNHIT6, EFNA3, TGFA, ADGRB3, ARF6, GINS1, SOX6, AP1G1, ALG12, PTPN4, SP9, CLSPN, HMBOX1, SLC35B4, SPTY2D1, SLC4A7, SMC2, SKI, TMEM170B, NEIL3, ASXL2, SLC1A2, JADE2, GPRC5A, LAPTM4B, GRAMD4, SORT1, PURA, FAM76B, FAT3, HOXB13, LRRC4, SS18, KAT2B, MED14, IL17RD, SSBP3, TWIST1, KATNAL2, MAGEA3, SCN2A, PDGFD, RASAL2, ANXA7, PTRH2, ZNF664, NRP1, TNIK, C6orf47, SSR1, KCNC3, CPE, STRIP2, OSTM1, EIF4EBP2, TNFAIP1, FBXL4, DCUN1D1, UBXN4, TTLL12, ZSWIM4, GCA, NAA38, SLC67A1, DNMT3A, BRD1, GNA13, KDM2A, GM2A, LRP6, SYT1, FLRT2, LIN54, KDELR3, CXCL14, PFAS, NKAIN1, ANKRD52, SLC36A4, MECP2, RIMS3, ARG2, EDN1, ZBTB20, MMD, SLAIN1, E2F6, RNFT2, MSRB3, GPR158, NPC1, SUZ12, POLR2H, PCGF5, IRS2, WDR62, CASTOR2, NUP43, PHF3, EMP2, AKAP10, MAPKAP1, MED27, ELMOD2, LMNB1, TTC9, DGKG, DUSP4, UBTD2, FMNL2, NXT2, RASSF8, TRMT9B, VCL, SRGAP3, SYT7, ZFP36L2, KLF4, NXPH2, GK, FBN2, SOCS6, ZBTB7A, EMSY, GGCT, TMED5, QTMAN, RBBP9, DCBLD2, ATP2A2, OSBPL8, MTUS2, RBPJ, CEP70, B3GALNT2, HIVEP3, GTF2E1, PDCL3, RWDD1, ZRANB1, LEPROT, NHLRC2, C2CD2, TRMT2B, RCOR2, MOSMO, HMGCLL1, IGLON5, SORBS2, KCTD12, MORC4, BTBD1, NRAS, GPX7, RAB8A, COQ9, PDCD6IP, TULP4, TNRC6B, SEPTIN3, CEP63, BACH2, DDX3X, OPCML, SLC46A3, FAM78A, DHX40, CYB5R4, CSDC2, RAVER2, TRIP13, CNTNAP2, KLHL17, GNPTAB, CPLX1, SLC12A2, NCOA2, PIGK, PBLD, WDR76, TMEM218, STYX, PPP1R3C, ZNF710, VPS37A, KLHL15, BDP1, HDX, PTGS2, HIC1, CAMKK2, MTSS1, KLHL5, SLC41A1, CASP3, ISM2, BAG4, TRUB1, CALCOCO1, WNT7A, THRB, SLC9A7, EGFR, SEZ6L2, GPR137C, DAB2IP, KLF11, GRAMD2B, YTHDC1, ETV5, SGPL1, PTGFRN, SELENOT, TMEM41A, SLC16A9, DRC12, HNRNPU, EFNA2, RORB, SRPRA, FAM3C, RASIP1, TRIM13, RBMS3, DVL2, RBM12, WWC2, ERBB4, MAFK, CFL2, SLC35A4, USP46, UGCG, THSD7A, GRIA1, TJP1, EPC2, RORA, KCNAB1, STRA6, SKA2, CEP192, RBM24, CTNNA3, KDM5B, FAM149A, ARB2A, DIRAS2, SRPK1, TRAF3, LUZP2, HERPUD2, ATP8B1, GSPT1, YTHDF3, TEK, DHFR, EIF4G2, POLR2C, TET3, GPR180, NCKAP5, AGPAT3, SEPHS1, ECT2, STK40, VASH2, TRPM3, SMC6, SLC6A9, MAP3K1, PAWR, MCOLN3, DCAF8, PDCD6, RASGRF1, CXCL12, CCDC85C, NKAPD1, TMEM132B, ARSK, CALM3, AHR, YEATS4, HTT, ADGRA3, KCNH1, USP36, RNF157, EXOSC8, CXXC4, CAPN2, PREB, MTMR4, ATRNL1, OSBPL1A, GFPT1, UBLCP1, PPP1CB, YBX1, SH3BP5, HEG1, TRIM67, CDK6, TLR3, SLC24A3, SLC22A23, ZBTB38, CTBP1, CLPB, KLF15, SLC6A3, AASS, MYBPC3, ARHGEF18, MLC1, ADGRG6, CDC42EP2, MT1X, DEXI, GINS2, NREP, BEND3, SIPA1L3, CTTNBP2, TCTN3, MYH10, MAP2K4, HLTF, NETO1, RELL1, POLR3G, PAK3, RNF4, HCFC2, FOXP1, EHBP1L1, PCMTD1, RAC1, LRRC20, FREM2, ELFN2, UCHL3, UNC93B1, NHERF2, OSBPL3, ABHD17A, CBR4, SMURF2, PLK2, TBC1D1, PDLIM3, FZD8, TSLIG3A, ZNF804A, SERPINI1, STX1B, PRKAA1, PKDCC, PIAS4, AGGF1, CEP97, ABHD13, MEF2A, PANK3, SLC6A6, OTUD4, PAFAH1B2, GOLGA3, TRPC4, NBEAL1, PI15, EDNRB, CDC42, RFTN2, STC2, HYCC2, ABHD18, JPH1, AGPAT5, VSNL1, TMSB15B, PSMC3IP, SYN3, GLCE, GAREM1, BBX, SEC23A, RTTN, ATP1B1, HELLS, EPHA4, BHLHE22, TMEM229B, MRPL18, BAZ2A, IMPA2, IFT56, PDGFRA, NRG1, NIN, KPNB1, TBX3, ADCY9, RTKN2, GORASP2, RAP2C, ST18, BICRAL, PAIP1, ADO, ING2, HNRNPA3, SLC45A3, NAB1, KDM4A, MPI, DDI2, ZBTB37, UBXN2B, PWWP2A, ASPNAT, TOP1, SHROOM2, KIAA1958, CBFA2T2, SPHK2, ZNF385B, GJC1, SPATS2, PDS5A, ITGA8, TMOD2, ADAMTS15, AZIN1, DCP1A, ELOVL6, GPSM2, RANBP9, TXNDC17, SV2A, ADAM23, SLC39A6, SCAMP1, FUNDC1, CD24, AACS, RAD54L2, CACNA1C, PRKAR2B, ZDHHC23, ZFPM2, FAM20C, ACSL6, NIPBL, MARCKS, CCNG2, PDE7A, H3-3B, KDM1A, NCOA1, KANK4, MSH2, NBEA, EIF4E3, SUB1, SCN1B, ECHDC1, ZC3H11A, CAMK2N1, BCL2L11, EFNB2, CTH, CHD1, CLEC16A, CILK1, SHISAL1, LAPTM5, NUDCD3, CACNA1H, MAML1, SESTD1, STAC2, MARCHF7, RNF150, DNAJC3, MCM6, C1GALT1, FAM81A, PLXDC2, GRID2, RBM27, RBM3, KLF12, CTDSPL, PTGES2, UPF2, C11orf87, AURKA, SOX11, ZNF770, PHTF2, NIPA1, SP4, FOXN3, TPCN1, ZC3H6, RPAP2, NMU, RNF180, CTPS1, LIMCH1, MEGF11, SORL1, CHST10, FITM2, SGTB, BBS2, SMC1A, ATOH8, ATG4C, PPP1R14B, PHIP, LBH, NECAB3, SREK1IP1, ATP2B2, ADAMTS5, FAM174A, FSTL4, MTUS1, COL14A1, MYO5C, VPS13A, DUSP8, DIPK2A, JPH2, IKZF4, ENHO, MBOAT2, PURB, NFATC2, ENAH, ZDHHC3, IGFBP5, GIPC1, NECAP1, CHD9, APPL2, DHFR2, BAG2, ZMAT3, NATD1, NDST1, RELL2, CCDC126, LRATD1, NSUN4, ABTB1, SNRPE, NSF, TMEM87B, USP45, CSTF2T, MEST, CPA4, NAA25, SLF1, TAF12, ST13, RFX7, EFCAB14, STRBP, MTFR1, CALN1, KIF14, ITGB8, TRIM23, FKBP1A, CHORDC1, LYPLA1, ATP10A, TUT1, LONRF3, UNC79, MSI1, PLEKHO2, JDP2, BNIP2, PKN2, EXO1, NCOA3, CCT6A, KCND1, INPP5A, SLC39A14, TENM2, MED11, CLDN11, DFFB, STK11, POSTN, PITPNA, PLXNB2, MGLL, ZNF654, LPGAT1, OXR1, QKI, CDCA7L, ACTBL2, COX20, ANKRD13A, RAB11B, XRRA1, ZNF76, PRICKLE1, SFPQ, MAPK1IP1L, MTBP, MAN2A1, PDHB, CSMD1, LHFPL2, BCAT1, PLXNA2, FGF9, RMND5A, GABBR2, SNX25, MBTPS2, PMEPA1, DMXL1, FAM167A, SFXN5, REXO1, GBP2, GPAM, TMX4, ITGAV, ABHD5, RNF141, TSC22D2, UBE2F, ST3GAL3, ERLIN2, DENND4B, TRMT6, ULK2, BLOC1S5, PYROXD1, PDE1B, OXSR1, LRRN3, FANCM, RLBP1, BCL2L13, CDKN3, ELOVL2, ETFB, NAA15, MARCHF9, YIPF6, HFM1, DUSP10, DPF3, AKT2, CEP85L, MED1, NRXN1, PROX1, AHCYL1, PEX3, PTPN5, ASH1L, SIK1, PDZD2, RFC3, SYNCRIP, FBXW7, VMA21, CCDC152, TEF, ESRRA, LRRC10B, ARSB, CYP24A1, HOXA9, NSG1, RCN3, ELOVL1, PRR11, HAUS5, RIMKLA, SCD5, ZDHHC1, KLHL10, KLF2, SCN8A, CHPT1, VKORC1, RANBP2, ESCO2, SCEL, PLXNA3, CERK, ABCG4, METTL9, LPCAT2, ARID4B, SSR3, GPR137B, COL11A1, TWSG1, ZCCHC2, FRS2, CRKL, TBCE, DPP8, ANGPTL2, B3GALT2, TMPO, GPR88, SLC45A4, TOR1B, MBNL2, SLC6A17, PDK3, GRIP1, SLC8A1, SEMA4D, MGAT5B, MAP2K6, PDE4A, GXYLT1, FKBP4, ZNF217, FBXO48, KLF7, CENPE, PITPNM2, LRRC58, GNB3, TRPS1, CAMK2A, FNBP1L, TBC1D12, GTPBP10, MDFIC, MET, JCAD, NEFL, APLN, LUZP1, DENND11, CEP72, CTSV, USF2, RGS7BP, PLEKHB2, TSN, UBN2, KCNK2, E2F7, DIRAS1, TADA2B, PHGDH, DAG1, ZBTB34, GUCY1A2, TFCP2L1, INPP4B, DUSP16, DYNLT3, TMTC4, REPS2, CCDC34, KCNB1, AMMECR1, NFIB, PYGO1, COPS2, TRAM2, ZMYM2, POFUT4, MYO1C, CUL4A, EHD1, MITF, SLC43A2, SERBP1, SIPA1L2, DUSP1, NTAQ1, FAM168A, CXADR, RAPH1, JAG1, PHACTR4, SHANK2, NEURL1B, SIK2, CDC42BPA, FBXL17, MSI2, MBD6, PDE10A, SNX27, SCRT1, SERPINA3, NT5DC2, NFIX, DR1, SERP1, PECR, HCN2, ICMT, SNAPC1, PCTP, INTS2, PTN, TRIP12, FBXL7, SLC12A5, MAP4K2, DNAJB12, FOXK1, ATXN7, SNX10, EDIL3, TJP2, PRKD3, NUCKS1, CISD1, RREB1, CD83, TLCD4, MPC1, CDH6, TMC7, SEL1L3, STAC, STK35, PLCB1, CPEB3, KIT, SYNDIG1, GLIPR2, SSX2IP, COX7B, PDE4D, SLC26A2, BCL7A, RYR2, IFT20, SGO1, TCF12, SNN, C21orf91, PDE3A, INSYN2B, KLHL28, NDC1, ZNF326, XPO4, TULP3, OSBP2, ADRB1, MPP1, DNAL1, ESRRG, RCC1, KCND2, AQP4, PLEKHA7, UBE3C, OTUD7A, CYP1B1, CCNJ, CLGN, EGR2, ADIPOR1, LRP12, CPD, SLC25A5, BSN, STRN, JAKMIP2, CALD1, PPP4R3A, GPCPD1, PANX2, RPGRIP1L, C2orf68, PPARA, VSIG10, TGFB2, HERC3, CSNK2A1, TBC1D19, ARK2C, USP30, NAB2, LMTK2, FHL3, ZZEF1, WWC1, FARP1, CALCRL, LURAP1L, SSBP2, ZDHHC5, CD2AP, DIP2C, ANKRD12, GAN, TEX2, MTMR7, UBE2K, PDSS1, PPTC7, ITGA5, ZC3H3, HMGA2, GREB1, TMCO4, PTPN14, MAPK10, ICA1L, FAM117B, FNIP1, BCORL1, FGD4, AJUBA, BMP2K, PRKAB2, SOX21, SHISA9, DSTYK, NCLN, GALNT1, EPHA5, VWA5B2, GPD2, SNAP91, MICU1, STT3B, CA7, RGS6, MYO1B, CABLES2, LHFPL6, ANOS1, H6PD, FAM135B, MBOAT1, TEAD1

Column: supp_069211.118_Supplemental_Table_S7.xlsx-GBM_vs_Cortex-Up-regulated_targets_in_GBM
Caption: Supplemental Material
Genes (45): TNC, PTGFRN, ADAM9, NRP1, CALD1, IL17RD, JAG1, SLC39A14, CPA4, EGFR, DCBLD2, ITGAV, CDK6, LAPTM4B, STC2, B4GALT5, GPX7, ECT2, TMX1, SLC4A7, ITGB8, DHFR, SH3PXD2B, SOX11, TMED5, SLC1A5, SSR1, LEPROT, FSTL1, TWSG1, SSR3, CDH6, PDGFRA, COL5A1, IGFBP5, STC1, RBBP9, PTBP1, AGPAT5, NRAS, DAG1, CDC6, BCAT1, TCF12, PPP1CB

Column: supp_069211.118_Supplemental_Table_S7.xlsx-GBM_vs_Cortex-Up-regulated_targets_in_Cortex
Caption: Supplemental Material
Genes (9): TTLL12, DYNLT3, FAM20B, EDIL3, LPGAT1, LIMCH1, RNF150, FOXP1, ATP1B1

Column: supp_069211.118_Supplemental_Table_S7.xlsx-GBM_vs_LGG-Up-regulated_targets_in_GBM
Caption: Supplemental Material
Genes (22): STC1, BCAT1, JAG1, GPX7, EFNB2, CPA4, COL5A1, IGFBP5, PTGFRN, TNC, DYNLT3, FSTL1, TM4SF1, ECT2, CALD1, CDC6, EGFR, CDH6, SNX10, DCBLD2, MXRA7, NRP1

Column: supp_069211.118_Supplemental_Table_S7.xlsx-GBM_vs_LGG-Up-regulated_targets_in_LGG
Caption: Supplemental Material
Genes (5): TNRC6B, RNF150, DENND11, EDIL3, LIMCH1

Column: supp_069211.118_Supplemental_Table_S2.xlsx-Shared_targets_Msi1_-_miRNAs-Genes
Caption: Supplemental Material
Genes (384): PIK3C2A, SCD, ANTXR2, SEC61A1, SLC7A6, MICAL3, NUCKS1, KIRREL1, LMAN1, DIDO1, GNS, PMEPA1, ATP1B1, PDPK1, AP3S2, HMGB1, TTLL12, DAPK2, RNF144A, TTL, HNRNPU, SLC4A7, PALS1, NFIB, IRS2, ATP9A, DAG1, HIF1A, MAGT1, GPC6, TENM2, PITPNA, MBTPS2, ASAP1, DGCR2, THSD4, AAK1, FOXP1, SETD7, FAM20B, CDC6, SGPL1, ABHD2, BUB3, CPA4, STX16, ETV5, HIP1, SLC39A9, TM4SF1, IGF2R, RAB11A, PTPN11, CALD1, SLC1A5, TEX261, ERMP1, RBBP4, ASPH, ANKRD52, MARCKS, CCNT2, FADS1, TGFBR1, DYNLT3, PHLDA1, SCRN1, IL17RD, AGPAT5, TMX4, SPRN, SURF4, MRTFB, HMGCR, VCAN, RNF11, TMED5, ZFAND3, EYA4, STC1, DYRK2, ANKFY1, MEX3C, DDX6, NIBAN1, EDIL3, CDON, RNF146, PCDH10, ELOVL5, SDC3, ARL6IP5, UGGT1, COL12A1, LPCAT1, TMEM33, GRB2, AMD1, GPX7, JAG1, ERGIC1, SYNCRIP, DCPH1, NRP2, SLC5A3, NAV1, TRAM2, PPP1CB, CRKL, SKP1, GNAI2, AKAP11, CADM1, MTURN, SAR1B, SLC12A2, BBX, NEFL, CPSF6, ENC1, RBBP9, CBFB, PTBP2, EDEM3, SLC7A2, SH3PXD2B, VKORC1L1, ARID5B, FGF2, CREB3L2, DDX17, PEA15, SLC16A1, CDH6, TMEM106B, KDELR2, MIB1, LIMCH1, ATP2A2, IFFO2, TMEM184B, ECT2, TMX1, GOLGA3, YWHAZ, NDFIP1, ENAH, ARF3, FUBP1, UBE2G1, TSPAN14, TMEM164, FNDC3B, SFRP1, NRAS, IDE, B4GALT5, DHDDS, AKIRIN1, SSR3, BCAT1, PEG10, DHFR, SEL1L, MYH9, SGPP1, EFNB2, UBE2E3, OSTM1, POPDC1, HYCC1, RGMB, UBR1, PHF6, FZD6, TNRC6B, SNX10, AXL, YWHAG, ZNF664, MCFD2, TACC1, NFE2L1, GRSF1, DEK, WTAP, CTDSPL2, GNAQ, CBX5, NACC1, DIPK2A, ADAM9, FKBP9, WIPF2, DCBLD2, DSEL, CCND1, ACTR1A, VIM, MED13, LNPEP, VMA21, RAB14, NTN1, DCAF7, CXCL12, VEZF1, ZBTB4, PDGFRA, API5, IGFBP5, PTPRJ, PCGF3, ICMT, ELOVL6, CAPZA1, SLC30A7, STC2, ITGAV, TOM1L2, GPD2, MECP2, LBR, NCS1, ACER3, PIGK, SLC35B4, STMN1, AFF4, PALLD, PDCD6, TSPAN3, QKI, MLEC, SEC23A, STX6, LGR4, ARF1, TNPO1, NDST1, SERPINE1, CASC3, TRUB1, BPNT2, ECE1, CTBP2, PTBP1, PDXK, TGOLN2, ITGB8, TMED7, AFAP1, PSD3, MBNL1, LEPROT, THBS1, PELO, TMEM120B, SEC62, RNF150, GJA1, ADAM12, ADAM19, CGGBP1, DCP2, FLNB, LARP1, NCLN, POFUT1, ASPN, TMBIM6, EIF2S3, DENND11, FAM53C, SKA2, HIPK2, TNS3, DDX3X, CASP2, SRC, GLCE, CORO1C, IGSF3, BAIAP2L1, WWTR1, TGFBR2, ERLIN1, H2AZ2, FOXK1, ORMDL3, F3, EPHB2, PTGES3, COL11A1, SOX4, XPR1, TPCN1, VCL, HS2ST1, EGFR, NUFIP2, ASB1, TEAD1, APP, NEUROD1, TUB, EIF4G2, SLC1A1, MSRB3, CNN3, AJUBA, MTDH, NFAT5, AP1G1, HNRNPF, ZNF609, TWSG1, RPS6KL1, ZSWIM4, RAPH1, RCN2, LASP1, CLIC4, CREBZF, RCN1, MAP4K4, SSR1, SUMO3, PPP3R1, SPCS2, GATAD2B, SORT1, PIK3R1, COL5A1, MXRA7, FSTL1, LAPTM4B, ARPP19, GFRA1, MAFG, PTGFRN, RAC1, LPGAT1, EIF4E, CTTNBP2NL, ATP11B, SELENOI, AEBP2, HIPK1, EMP1, HSBP1, SLC38A1, KDM2A, SYT11, POLR2C, SLC39A14, PGM2L1, CDK6, AGPAT3, SESTD1, G3BP2, SLCO3A1, CCDC50, LDLR, SP1, MCL1, RLIM, PTP4A1, TCF12, TBL1XR1, NRP1, MAPK1IP1L, CCNG2, EID1, GDE1, LOX, KPNA6, SLC7A11, DLST, TNC, CSNK1G1, AGO1, SOX11, NTRK3
